Paper: PMC8589175
Source: Rummagene, which extracts columns of genes from supplementary tables. Genes are given as human symbols even where the study used another organism, and not in the table's order.

Column: pgen.1009848.s002.xlsx-Sheet1-Gene_carrying_causal_variant_s
Caption: in 45 known IRD genes in 59 pedigrees (Tables 1, 2, 3, 4 and **S1**)  Clinical diagnosis of all pedigrees.(XLSX)  Click here for additional data file
Genes (45): ABCA4 ABHD12 ADAM9 AGBL5 BEST1 CERKL CHM CLN3 CNGB1 CNGB3 COL2A1 CRB1 CRX DHDDS DRAM2 EYS GRM6 GUCY2D IFT140 IFT88 IMPDH1 IMPG2 KIZ LCA5 MAPKAPK3 OPN1LW OPN1SW PCARE PDE6B PDE6G PEX6 PROM1 PRPF3 PRPF31 PRPF8 PRPH2 RAX2 RDH12 RHO ROM1 RPGR SDCCAG8 SNRNP200 TOPORS USH2A
